Paper: PMC11952963
Gene lists read by software from the paper's tables and supplementary files (Rummagene). Names were converted to human gene symbols, whatever the organism studied; row order is not kept.

Column: euaf042.nxml-Table_3-Nearest_gene
Genes (11): MAPT, PRRX1, PPFIA4, PTK2, KCNN2, GNB4, HSPG2, AKAP6, NEBL, CASQ2, KCND3

Column: euaf042.nxml-Table_4-Gene_name
Genes (18): RNF126, GPHN, CYTH3, PGRMC2, ELP1, UBE4A, SNX24, CASQ2, FMO2, TMEM59L, ZAR1, SPSB3, TRPC1, OCIAD1, ALPK1, GTF2E2, USP8, HNF4G
